Gene lists read by software from the paper's tables and supplementary files (Rummagene). Names were converted to human gene symbols, whatever the organism studied; row order is not kept.

Genes (7): CCND1, CDKN2A, EGFR, KRAS, MGMT, PTEN, VHL
Column: pcbi.1003503.s013.txt--G4
Caption: **Table S6**  Summary of top patterns identified for the pan-cancer dataset assuming false positives. , , p-value: coverage and impurity estimates, and the p-value from the reduced mutual exclusivity model, assuming no errors in the data. , , , ME p-value: parameter estimates and p-value from the mutual exclusivity model accounting for false positives.(TXT)  Click here for additional data file

Genes (5): APC, CDKN2A, KRAS, MGMT, PTEN
Column: pcbi.1003503.s013.txt--G5

Paper: PMC3967923
